Paper: PMC7672295
Source: Rummagene, which extracts columns of genes from supplementary tables. Genes are given as human symbols even where the study used another organism, and not in the table's order.

Column: main.nxml--Genes
Caption: expressions were calculated using 2−ΔΔCt method. Primers used in this study are summarized in **Table 1**  Summary of the primer pairs for real-time RT-PCRPOU5F1/OCT4BMI1NANOGNESSOX2KLF4ALDH1A1NEK-2ABCG2ABCB1/MDR1ABCC1/MRP1
Genes (7): ABCG2, ALDH1A1, BMI1, KLF4, NANOG, NES, SOX2
